Paper: PMC9350556
Gene lists read by software from the paper's tables and supplementary files (Rummagene). Names were converted to human gene symbols, whatever the organism studied; row order is not kept.

Column: mmc2.xlsx-DEG_HIV-1WT_vs_Mock-Differentially_expressed_genes_HIV-1_WT_Mock_Fold_change_1_2_or_0_8333_adjusted_p-value_0_01_Related_to_Figure_5_and_Supplementary_data_Figure_8; mmc2.xlsx-DEG_HIV-1WT_vs_Mock-Unnamed_1
Caption: a 2-fold downregulation of KLF2 and S1PR1 in HIV-1-infected compared with uninfected (mock) cells (**Data S1**)  Data S1. RNA-seq data of transcriptomes from HIV-1-infected T cells and analysis, related to Figures 5, 6, 7, and S8
Genes (216): ACSL6 ACTA2 AGPAT2 AGRN AKAP3 ALPK1 ANK1 ANKMY1 ANKRD33B ANXA4 APOBEC3C APOBEC3H ARHGAP18 ARHGAP31 ARHGAP4 ARHGEF1 ARHGEF12 ARHGEF18 ARK2N ARSB ATF3 ATP10D ATP1B3 ATP8B2 BBC3 BBS2 BCL11B BCL2L14 BCL6 BIN2 BTG3 C11orf21 C11orf24 C11orf71 C1orf216 C3AR1 CA5B CALM1 CBR1 CD59 CD70 CDC25B CDKN1A CEACAM1 CEP170B CERS4 CHI3L2 CHLSN CHML CLCN5 CLIC6 CMBL CPT1A CREM CXCL10 CYP1A1 CYSTM1 DELE1 DGKA DRAM1 DUSP5 EGR1 EGR3 EIF4G3 EPHA1 ERN1 ETS1 FBXL16 FBXO6 FDXR FOXP4 FYB1 GABARAPL1 GADD45A GALNT6 GLIPR2 GLS2 GOLGA7 GPAT3 GPR63 GPR68 GRAMD4 GSR GSTP1 H2AC6 H2BC12 H3C6 H4C8 H4C9 HNRNPC HPCAL4 HTATIP2 IER5 IKZF4 IL11RA IL15RA IL2RA IL7R ING5 INKA2 INPP1 INSYN1 IRF4 IRGM KDM1B KIAA0040 KIAA0753 KIF1C KLF3 KYAT1 LACC1 LIF LMNA LPAR6 LRCH4 LRP5 LRRC8C MAFG MAMDC4 MAP2K6 MAST2 MB21D2 MDM2 MFGE8 MPZ MPZL1 MVB12B MZF1 NACC2 NCR3LG1 NF2 NKD1 NOB1 NOL4L NPAS2 NQO1 NQO2 NYNRIN P2RX7 PARP10 PCNA PDLIM5 PHF19 PHLDA3 PHPT1 PHYH PLCXD2 PLEKHB2 PLOD1 PLXNB2 PMAIP1 POGLUT1 POLH PPM1D PPM1L PPP1R15A PRDM1 PRDX6 PROSER3 PTK2 RASGEF1B RASGRP2 RBBP8 RBCK1 RCBTB2 RDH10 RGS1 RGS16 RNF145 RTL5 SAMD4A SGK1 SH3YL1 SIGIRR SIL1 SKIL SLC16A1 SLC16A6 SLC25A20 SLC3A2 SLC4A7 SLCO4A1 SNTA1 SNTB1 SNTB2 SRBD1 STK38 STYXL1 TAF4B TENM1 TENT5C THEM4 TIGAR TK2 TMC6 TMEM178B TMEM64 TNFRSF10B TNFSF14 TNFSF4 TNFSF8 TOR1B TPP2 TRAF3IP3 TRIB2 TRIM22 TTYH3 TUBG1 TXN TXNIP TXNRD1 ULBP1 WARS1 ZBTB14 ZCCHC24 ZMAT3

Column: mmc2.xlsx-DEG_HIV-1WT_IL7_vs_Mock_IL7-Unnamed_1
Genes (343): ACE ACTA2 ADGRL1 AGAP1 AGRN ALPK1 AMIGO1 AMPD2 ANKMY1 ANKRD13D ANKRD33B ANP32B APOBEC3F AQP3 ARAP2 ARHGAP19 ARHGAP26 ARHGAP31 ARHGAP33 ARHGAP4 ARHGEF1 ARHGEF12 ARHGEF18 ARID5A ARNT ARSB ASB13 ATF3 ATG9B ATOX1 ATP10A ATP6V1B2 ATP8B2 ATXN7L2 B4GALNT1 B4GALT4 BACE1 BAZ1A BBX BCL11B BCL6 BCO2 BIN1 BIN2 BIRC3 BIRC5 BTBD2 C11orf21 C11orf71 C16orf54 C1orf216 C3AR1 CA9 CACNA1I CALM1 CAMKK1 CASP4 CCNA2 CD27 CD274 CD38 CD40LG CD5 CD52 CD69 CD96 CDC25B CDC42SE1 CDKN1A CENPF CERK CFH CHI3L2 CHML CITED2 CLDND1 CNN2 COL5A2 CORO1B CPT1A CREM CRIP1 CRIP2 CRTC1 CSF1 CTDSP1 CTSC CTSL CXCL10 CXCL9 CXCR6 CYB561D1 DBP DCUN1D3 DGKA DGKZ DISC1 DNAJB4 DOCK4 DRAM1 DUSP6 E2F2 EEIG1 EGR1 ELAPOR1 ENDOD1 EPB41L4B EPHA1 EPHA4 ERN1 ESYT1 ETV6 F2R FAM78A FAS FBXL16 FCGBP FIG4 FLI1 FOXP4 FRMD4B FURIN FYB1 GABARAPL1 GADD45A GADD45G GALNT6 GGA2 GJB2 GJB6 GLUL GOLGA6L6 GPA33 GRAMD1A GRAMD1B GZMA H2AC6 H2AZ1 H3C6 H4C9 HDAC10 HIF1A HMOX1 HPCAL4 HRH2 HSF4 ICOS ICOSLG IER5 IFIH1 IFIT2 IFNG IL11RA IL15RA IL18R1 IL18RAP IL1RN IL4I1 IL9R ING5 INKA2 INSYN1 IRF4 ISYNA1 ITGA3 KCNH2 KDM1B KDSR KIF1C KIF20A KLF2 KLF6 L3HYPDH LACC1 LACTB LDLRAD4 LDLRAP1 LEF1 LIF LIMA1 LIME1 LMNA LPAR6 LPIN2 LPXN LRCH4 LTBP4 LYRM1 MAP2K6 MAP2K7 MAP3K8 MAST2 MAZ MCC MDC1 MDM2 METTL4 MFGE8 MKNK1 MMRN1 MOB1B MPI MTX1 MXD4 MYC MYO1F NABP1 NAMPT NCKAP1 NDFIP2 NEFL NEIL1 NEK3 NEXN NFE2L3 NFKB2 NKAIN3 NKX3-1 NOL4L NOS3 NQO1 NQO2 NRBP2 NTRK2 NUDT3 OLFM2 OR1A1 OR2A4 PATZ1 PBXIP1 PHF19 PIK3R2 PITRM1 PLAU PLCG1 PLCXD2 PLEKHG3 PLSCR3 PLXNB1 PLXNB2 POGLUT1 PRDM1 PRDM8 PROSER3 PSEN2 PTGDR2 PTGDS PTK2 PTP4A2 RASA3 RASA4 RASGRP2 RASGRP3 RASSF1 RCBTB2 RCSD1 RGS1 RGS14 RHOF RHPN1 RIMBP3B RNASET2 RNF166 RNF44 RRBP1 RRM2B RUBCN S1PR1 S1PR4 SAMD3 SAMD4A SAMSN1 SAT1 SBNO2 SCML1 SECTM1 SH2D1A SH3BP1 SH3YL1 SIGIRR SKIL SLA SLC36A1 SLC37A1 SLC41A2 SMYD2 SNRPD3 SOX12 SPN SPPL2A SSTR3 ST3GAL5 STAP1 STK38 STMN1 STX11 SUMO3 SUN2 SUSD4 SYTL1 SYTL2 TAF4B TANK TBC1D10C TBC1D3E TCEA3 TCF7 TCTA TENT5C TFAP4 TK2 TLE5 TMC6 TMC8 TMEM178B TMEM204 TMEM64 TNFRSF10B TNFSF10 TNFSF4 TP53BP1 TPX2 TRAF4 TRIB2 TSPAN18 TSPAN32 TTYH2 TXN TXNIP TXNRD1 UBXN11 UCP2 ULBP2 USP10 VPS35L VSIG1 YES1 YY1 ZBED2 ZBP1 ZBTB14 ZNF267 ZNF791

Column: mmc2.xlsx-DEG_HIV-1dVpr_vs_Mock-Differentially_expressed_genes_HIV-1_DVpr_Mock_Fold_change_1_2_or_0_8333_adjusted_p-value_0_01_Related_to_Figure_5_and_Supplementary_data_Figure_8; mmc2.xlsx-DEG_HIV-1dVpr_vs_Mock-Unnamed_1
Genes (10): ATF3 BBC3 CDKN1A DDB2 FAM86B2 FDXR GADD45A IER5 MAMDC4 PLXNB2

Column: mmc2.xlsx-DEG_HIV1dVpr_vs_HIV1WT-Differentially_expressed_genes_HIV-1_DVpr_HIV-1_WT_Fold_change_1_2_or_0_8333_adjusted_p-value_0_01_Related_to_Figure_5_and_Supplementary_data_Figure_8
Genes (116): AK3 ANKRD33B ARHGAP18 ARHGAP26 ARHGAP31 ARHGEF12 ARK2N ARSB ATF3 ATP1B3 BBX BMP2K C11orf71 CDC25B CDKN1A CELSR2 CHML CIRBP CTSC CYP1A1 DGKA DISC1 EGR3 EIF4G3 EPHA1 F2R FCHSD1 FOSL2 FOXP4 GALNT6 GLIPR2 GOLGA8M GPD1L GPR68 GRAMD4 H2AC6 H3C6 H4C8 HS2ST1 HSDL2 IL4I1 IL7R ING5 INSYN1 IRF4 IRGM JRKL KCTD12 KDM1B KIR3DL2 KIT KYAT1 LACC1 LAIR1 LENG1 LMNA LPAR6 LPGAT1 LRCH4 MAP2K7 MAST2 MPZL1 MVB12B NAMPT NCR3LG1 NKD1 NPIPB5 OR1A1 OR1J2 OR2A4 PEDS1-UBE2V1 PGM2 PHYH PINX1 PKLR PLCXD2 PLXNB2 POFUT2 POGLUT1 PPM1L PPP1R11 PPP1R3F PRDM1 PRPF40B PTK2 RASGEF1B RASGRP2 RASSF2 RBBP8 RCBTB2 RDH10 RGS16 RMND5A SAMD4A SCD SEPTIN11 SGK1 SLC16A1 SLC16A6 SLC41A2 SLC8B1 SNTB1 SNTB2 TAF1C TAF4B TECPR1 TESPA1 TGFBR1 TK2 TLR6 TMC6 TMEM106B TNFSF14 TSC22D1 TXNRD1 ZC3H3

Column: mmc2.xlsx-DEG_HIV1dVpr_vs_HIV1WT-Unnamed_1
Genes (110): AK3 ANKRD33B ARHGAP18 ARHGAP26 ARHGAP31 ARHGEF12 ARK2N ARSB ATF3 ATP1B3 BBX BMP2K C11orf71 CDC25B CDKN1A CELSR2 CHML CIRBP CTSC CYP1A1 DGKA DISC1 EGR3 EIF4G3 EPHA1 F2R FCHSD1 FOSL2 FOXP4 GALNT6 GLIPR2 GPD1L GPR68 GRAMD4 H2AC6 H3C6 H4C8 HS2ST1 HSDL2 IL4I1 IL7R ING5 INSYN1 IRF4 IRGM JRKL KCTD12 KDM1B KIT KYAT1 LACC1 LMNA LPAR6 LPGAT1 LRCH4 MAP2K7 MAST2 MPZL1 MVB12B NAMPT NCR3LG1 NKD1 OR1A1 OR1J2 OR2A4 PALS2 PEDS1-UBE2V1 PGM2 PHYH PKLR PLCXD2 PLXNB2 POFUT2 POGLUT1 PPM1L PPP1R3F PRDM1 PRPF40B PTK2 RASGEF1B RASGRP2 RASSF2 RBBP8 RCBTB2 RDH10 RGS16 RMND5A SAMD4A SCD SEPTIN11 SGK1 SLC16A1 SLC16A6 SLC41A2 SLC8B1 SNTB1 SNTB2 TAF1C TAF4B TAFAZZIN TECPR1 TESPA1 TGFBR1 TK2 TLR6 TMC6 TMEM106B TNFSF14 TSC22D1 TXNRD1

Column: mmc2.xlsx-DEG_HIV1dVpr_IL7_vs_HIV1WT_IL7-Unnamed_1
Genes (119): ACE ALPK1 AQP3 ARHGAP18 ARHGAP31 ARHGEF12 ARHGEF18 ATP8B2 BATF3 BBX BCL2A1 BCL6 BIRC3 BMAL2 C11orf71 C16orf54 C1orf216 C3AR1 CACNA1I CASP4 CD40LG CD69 CD96 CDC25B CDC42SE1 CFH CHI3L2 CHML CLU COL5A2 CRYL1 CTSC CTSL CXCL10 CXCL9 CXCR6 CYTH1 DCUN1D3 DGKA EEIG1 EGR1 EIF4G3 EPB41L4B ERN1 ETV6 F2R FBXL16 FCGBP FIG4 FOXP4 GADD45G GALNT6 GJB2 GJB6 GLUL GOLGA6L1 GRAMD1B GZMA H2AC6 HPCAL4 HRH2 HSDL2 ICOSLG IFNG IL18R1 IL18RAP IL9R INSYN1 KLF2 KLF3 KLF6 LMNA LPAR6 LRCH4 LYRM1 MAST2 MVB12B NABP1 NAMPT NCKAP1 NEFL NEIL1 NOL4L NTRK2 OR1J2 OR2A4 PLAU PLOD1 POGLUT1 PROSER3 PSTPIP2 PTGR2 PTK2 PTPRN2 QNG1 RASGRP2 RCBTB2 RGS1 RNF44 RUBCN SAMD3 SAMD4A SEPTIN11 SH3YL1 SIGIRR SLC41A2 STK38 TECPR1 TENT5C TK2 TMC6 TMOD4 TSPAN5 TTYH2 UCP2 VPS35L VSIG1 YES1 ZBED2

Column: mmc2.xlsx-TRM_signature_comparison-TRM_signature_comparison_Log2_transformed_data_matrix_Related_to_Figure_6
Genes (33): CA10 CD69 CRTAM CX3CR1 CXCL13 CXCR6 DUSP6 ID1 IL10 IL2 IL23R ITGA1 ITGAE KCNK5 KLF2 KLF3 KRT72 KRT73 NPDC1 NSG1 PDCD1 PTGDS RAP1GAP2 RGS1 RIPOR2 S1PR1 SBK1 SELL SOX13 STK38 TSPAN18 TTC16 TTYH2
